Paper: PMC3443235
Gene lists read by software from the paper's tables and supplementary files (Rummagene). Names were converted to human gene symbols, whatever the organism studied; row order is not kept.

Column: pone.0044988.s004.xls-reference0614-TargetID; pone.0044988.s004.xls-down_2_mg_glu_vs_6_mg_glu_1106-TargetID; pone.0044988.s004.xls-Cellular_assembly_org-Table_S2_List_of_genes_upregulated_by_2_0_fold_in_ERoSHKHG; pone.0044988.s004.xls-Cellular_growth_prolif-TargetID; pone.0044988.s004.xls-Cell_death-TargetID; and 3 more
Caption: ERoSHKLG, based on a fold-change cut-off of ≥2.0 (Figure 2A, list of genes in **Table S2**)  List of genes upregulated by >2.0 fold in ERoSHKHG (XLS)  Click here for additional data file
Genes (127): ACBD4 ACTN2 ADAM8 ADAMTS17 ADPRHL1 AFF2 AGER ALOXE3 ALX3 AMPH AP1G2 AQP5 AQP8 ARID1A ARRB1 ARTN ATF3 AVPR1A BCL9 BLOC1S6 BMP5 BRCA2 BTG1 CAMK2D CARTPT CCNG1 CDKN1A CDON CERK CERS2 CITED1 CKMT2 CLIP2 CPEB1 CPEB4 CPSF4 CREG2 CSPG5 CTNS CTRB1 DAPK2 DPPA5 DUSP4 EFNB2 EPHB3 EPHX1 EPRS1 FABP3 FBXW7 FRRS1 GBA2 GCDH GDF15 GNAS GPR156 H2AC11 H4C4 HOXD11 IFITM2 IGSF6 INPP4A INSIG1 IRF3 KCNA1 KCNS1 KIFAP3 KRT7 LGALS8 LIMK2 LIN28A LRSAM1 MATK MFGE8 MFN2 MRPL55 MRPS31 MUSK MYLIP NDRG4 NINJ2 NT5C1B P2RX6 PDZRN3 PEX3 PHLDA2 PLEC PNPO POLL POLR3G PPARGC1A PPFIBP1 PPP1R8 PPP3CA PRKG1 PROK2 PSMB10 PSMD11 PTGS1 RAPSN RASA1 RBPJ RCE1 RFC1 RFX1 RFXAP RIOK3 RPAP1 RPRM SESN1 SLC4A1 SRC STAU1 SULF1 SYT7 TIMP1 TMEM102 TMEM54 TNFRSF1A TNIP2 TNR TOP1MT TPM2 TXK UCHL3 WDR45B WNT5A ZDHHC12
